Gene lists read by software from the paper's tables and supplementary files (Rummagene). Names were converted to human gene symbols, whatever the organism studied; row order is not kept.

Genes (6): ITGA4 ITGA5 ITGAV ITGB1 ITGB3 ITGB5
Column: mmc1.pdf-0-Unnamed_0; mmc2.pdf-17-Unnamed_0

Paper: PMC12490255
